Paper: PMC11880463
Gene lists read by software from the paper's tables and supplementary files (Rummagene). Names were converted to human gene symbols, whatever the organism studied; row order is not kept.

Column: 41467_2025_57407_MOESM13_ESM.xlsx-Figure_S6-Time
Genes (33): ACKR2, ARHGEF15, ATP5PF, BAG6, C12orf57, C5, C6, C6orf47, C7, C9, CD80, CENPX, CLIC1, ELSPBP1, ENPP3, F10, F11, F12, F5, F7, F8, F9, GPANK1, H1-0, HMX1, MAB21L3, MSH5, NDUFA2, SEMA4D, TWF1, UBA7, USE1, WHR1

Column: 41467_2025_57407_MOESM14_ESM.xlsx-Figure_S7A-Time
Genes (8): ACKR2, ARHGEF15, ATP5PF, C5, C6, F5, MAB21L3, TWF1
